Source: Rummagene, which extracts columns of genes from supplementary tables. Genes are given as human symbols even where the study used another organism, and not in the table's order.

Genes (55): APOL6, AUTS2, B2M, BPGM, CCL2, CIITA, DDX60, DHX58, HELZ2, HERC6, HLA-DRB1, ICAM1, IFI44, IFIH1, IFIT1, IFIT2, IFIT3, IFITM2, IFITM3, IFNAR2, IL15, IL6, IL7, ISG15, ISG20, JAK2, LGALS3BP, MX2, MYD88, NCOA3, NFKBIA, NLRC5, NOD1, OAS2, OAS3, OASL, OGFR, PARP12, PARP14, PDE4B, PLA2G4A, PSMB10, PSME1, PTGS2, RIGI, RNF213, SOD2, SPPL2A, SRI, ST8SIA4, STAT2, TNFAIP3, TRIM21, USP18, ZNFX1
Column: 41420_2020_396_MOESM4_ESM.xlsx-Table_S1-Supplementary_Table_S1
Caption: imager (Bio-Rad, USA). The antibodies used in this study were listed in Supplementary Table **S1**  Supplementary Table S1

Genes (35): B2M, CD47, DDX60, DHX58, HELZ2, HERC6, HLA-C, IFI44, IFIH1, IFIT2, IFIT3, IFITM2, IFITM3, IL15, IL7, IRF7, IRF9, ISG15, ISG20, LGALS3BP, MVB12A, NMI, OAS1, OASL, OGFR, PARP12, PARP14, PARP9, PSME1, SAMD9, STAT2, TENT5A, TRIM21, TRIM5, USP18
Column: 41420_2020_396_MOESM4_ESM.xlsx-Table_S1-Unnamed_1
Caption: imager (Bio-Rad, USA). The antibodies used in this study were listed in Supplementary Table **S1**  Supplementary Table S1

Genes (27): A2M, ANG, CAPN5, CASP9, CPQ, CRIP2, CTSB, CTSH, DUSP6, FN1, ITGA2, ITGB3, LRP1, MMP1, MMP14, MMP15, MMP2, MMP9, P2RY1, PDGFB, PLAU, PROS1, PRSS23, SERPINA1, TFPI2, THBD, TIMP3
Column: 41420_2020_396_MOESM4_ESM.xlsx-Table_S1-Unnamed_2
Caption: imager (Bio-Rad, USA). The antibodies used in this study were listed in Supplementary Table **S1**  Supplementary Table S1

Genes (58): ANPEP, BGN, CALD1, CDH11, CDH6, COL4A1, COL4A2, COL5A2, COL5A3, COL6A2, COL7A1, CRLF1, CTHRC1, CXCL8, ECM1, EDIL3, EFEMP2, FBLN1, FBLN5, FN1, FZD8, GAS1, GJA1, GLIPR1, GPC1, IGFBP3, IL15, IL32, IL6, INHBA, ITGA2, ITGB3, LAMA2, LOX, LRP1, MAGEE1, MMP1, MMP14, MMP2, PCOLCE, PMEPA1, PPIB, PRRX1, PTHLH, SFRP1, SLIT3, SPOCK1, TFPI2, TGFBI, TGM2, TIMP3, TNFAIP3, TNFRSF11B, VCAN, VEGFC, VIM, WIPF1, WNT5A
Column: 41420_2020_396_MOESM4_ESM.xlsx-Table_S1-Unnamed_3
Caption: imager (Bio-Rad, USA). The antibodies used in this study were listed in Supplementary Table **S1**  Supplementary Table S1

Genes (48): BTG2, C5AR1, CCL2, CD55, CD82, CHST2, CSF3, CXCL8, EBI3, GNAI3, GPR132, HAS2, ICAM1, ICOSLG, IFNGR2, IL15, IL18R1, IL1A, IL1B, IL1R1, IL4R, IL6, IL7R, INHBA, IRAK2, IRF7, ITGB3, ITGB8, LDLR, LIF, LYN, MMP14, NFKBIA, NLRP3, NMI, PCDH7, PDE4B, PDPN, PLAUR, PSEN1, PTGER2, PTPRE, RELA, RGS16, SELENOS, SRI, STAB1, TNFRSF9
Column: 41420_2020_396_MOESM4_ESM.xlsx-Table_S1-Unnamed_4
Caption: imager (Bio-Rad, USA). The antibodies used in this study were listed in Supplementary Table **S1**  Supplementary Table S1

Genes (34): ABCA2, ACAT2, ACTG1, ALDOC, ATF5, CXCL16, CYP51A1, DHCR7, FADS2, FDFT1, FDPS, GLDC, GUSB, HMGCR, HMGCS1, HSD17B7, IDI1, LDLR, LGALS3, LGMN, MVD, MVK, NSDHL, PLAUR, PNRC1, SC5D, SCD, SQLE, SREBF2, STARD4, STX5, TM7SF2, TP53INP1, TRIB3
Column: 41420_2020_396_MOESM4_ESM.xlsx-Table_S1-Unnamed_5
Caption: imager (Bio-Rad, USA). The antibodies used in this study were listed in Supplementary Table **S1**  Supplementary Table S1

Genes (39): ACE, AKAP12, ANGPTL4, ANO1, BMP2, BPGM, BTBD3, CBX8, CTSS, CXCR4, DOCK2, DUSP6, ERO1A, F2RL1, FLT4, GFPT2, GNG11, IGF2, IGFBP3, INHBA, ITGA2, LCP1, LIF, MMP9, MTMR10, PLAU, PRDM1, PRRX1, PTGS2, RGS16, SNAP25, ST6GAL1, TFPI, TMEM158, TNFAIP3, TRAF1, TRIB2, TSPAN13, VWA5A
Column: 41420_2020_396_MOESM4_ESM.xlsx-Table_S1-Unnamed_6
Caption: imager (Bio-Rad, USA). The antibodies used in this study were listed in Supplementary Table **S1**  Supplementary Table S1

Genes (37): AKT1, B2M, BCL3, CCL2, CD47, CSK, CTSS, DEGS1, F2R, HCLS1, ICAM1, ICOSLG, IFNAR2, IFNGR2, IL15, IL1B, IL27RA, IL4R, IL6, IL7, INHBA, IRF7, JAK2, LIF, LYN, MMP9, NLRP3, PRKCG, PSMB10, RPL39, RPS9, SOCS1, ST8SIA4, STAB1, TGFB1, UBE2D1, ZAP70
Column: 41420_2020_396_MOESM4_ESM.xlsx-Table_S1-Unnamed_7
Caption: imager (Bio-Rad, USA). The antibodies used in this study were listed in Supplementary Table **S1**  Supplementary Table S1

Genes (66): AKAP10, ANG, APOBEC3G, APOC1, C1S, CALM1, CASP3, CASP9, CBLB, CD46, CD55, CLU, COL4A2, CPQ, CTSB, CTSC, CTSD, CTSH, CTSL, CTSS, DPP4, DUSP6, ERAP2, FN1, GCA, GNAI2, GNAI3, GNB2, GNB4, GNG2, IL6, IRF1, IRF7, JAK2, LGALS3, LGMN, LIPA, LRP1, LYN, MMP14, MMP15, MSRB1, PDGFB, PFN1, PHEX, PIK3CG, PLA2G4A, PLA2G7, PLAUR, PLSCR1, PRCP, PRKCD, PRSS36, PSEN1, RAF1, RBSN, RCE1, RHOG, SERPINA1, TFPI2, TIMP1, TIMP2, TNFAIP3, USP16, USP8, ZEB1
Column: 41420_2020_396_MOESM4_ESM.xlsx-Table_S1-Unnamed_8
Caption: imager (Bio-Rad, USA). The antibodies used in this study were listed in Supplementary Table **S1**  Supplementary Table S1

Genes (22): A2M, CXCL3, EBI3, IFNGR2, IL13RA1, IL17RA, IL18R1, IL1B, IL1R1, IL4R, IL6, IL7, IRF9, ITGB3, MAP3K8, MYD88, SOCS1, STAT2, TGFB1, TNFRSF1A, TNFRSF21, TYK2
Column: 41420_2020_396_MOESM4_ESM.xlsx-Table_S1-Unnamed_9
Caption: imager (Bio-Rad, USA). The antibodies used in this study were listed in Supplementary Table **S1**  Supplementary Table S1

Genes (6): ARRB1, DTX4, FZD1, NOTCH3, ST3GAL6, WNT5A
Column: 41420_2020_396_MOESM4_ESM.xlsx-Table_S1-Unnamed_10
Caption: imager (Bio-Rad, USA). The antibodies used in this study were listed in Supplementary Table **S1**  Supplementary Table S1

Genes (54): AKAP12, ALDOA, ALDOC, ANGPTL4, ANKZF1, B4GALNT2, BGN, BNIP3L, CA12, CAVIN3, CCNG2, CITED2, CXCR4, EFNA1, ERO1A, EXT1, FOS, GALK1, GPC1, GYS1, HK1, IGFBP1, IGFBP3, IL6, INHA, ISG20, KDELR3, KIF5A, KLHL24, LARGE1, LDHA, LOX, NDRG1, P4HA1, P4HA2, PAM, PDGFB, PFKFB3, PFKL, PGF, PGK1, PNRC1, PPFIA4, RORA, SLC25A1, SLC37A4, SLC6A6, SRPX, STC1, TGFBI, TGM2, TNFAIP3, TPST2, VHL
Column: 41420_2020_396_MOESM4_ESM.xlsx-Table_S1-Unnamed_11
Caption: imager (Bio-Rad, USA). The antibodies used in this study were listed in Supplementary Table **S1**  Supplementary Table S1

Genes (58): B4GALT5, BCL3, BMP2, CCL2, CCNL1, CEBPD, CXCL2, CXCL3, EFNA1, EGR1, EGR2, EGR3, F2RL1, FOS, GFPT2, ICAM1, ICOSLG, IER2, IFIH1, IFIT2, IL1A, IL1B, IL6, IL7R, INHBA, JUNB, KDM6B, LIF, LITAF, MAP3K8, MCL1, MSC, NFKB2, NFKBIA, NR4A1, NR4A2, PANX1, PDE4B, PFKFB3, PLAU, PMEPA1, PNRC1, PTGS2, PTPRE, RELA, RELB, RIGI, SERPINB8, SLC16A6, SLC2A6, SNN, SOD2, STAT5A, TNFAIP3, TNFAIP8, TNFRSF9, TRAF1, ZC3H12A
Column: 41420_2020_396_MOESM4_ESM.xlsx-Table_S1-Unnamed_12
Caption: imager (Bio-Rad, USA). The antibodies used in this study were listed in Supplementary Table **S1**  Supplementary Table S1

Paper: PMC7803953
